Source: Rummagene, which extracts columns of genes from supplementary tables. Genes are given as human symbols even where the study used another organism, and not in the table's order.

Genes (5): AIM2 NLRC4 NLRP1 NLRP3 RIGI
Column: fmicb-02-00015.nxml--PRR
Caption: Salmonella enterica is the best characterized intracellular bacterium with respect to inflammasome activation (Table **1**)  Inflammasome-mediated pathogen recognition and responseNLRC4NLRP3AIM2NLRP1RIG-I

Paper: PMC3109312
